Paper: PMC9098367
Source: Rummagene, which extracts columns of genes from supplementary tables. Genes are given as human symbols even where the study used another organism, and not in the table's order.

Column: v1.xml-Table_1-Disease_human_gene
Genes (7): ATXN1 ATXN2 ATXN3 ATXN7 CACNA1A KCNC3 TBP
